Paper: PMC8589980
Source: Rummagene, which extracts columns of genes from supplementary tables. Genes are given as human symbols even where the study used another organism, and not in the table's order.

Column: 41467_2021_26684_MOESM4_ESM.xlsx-Known_HTT_interactors_HDinHD-HEK_cells_Httex1_72Q_vs_16Q
Caption: process (Fig. 3c) and the signaling pathways using the Ingenuity Pathway Analysis (Supplementary Fig. **1**)  Supplementary Data 1
Genes (42): AKAP8L, ARFGAP1, ATXN3, BMP2K, DCTN3, DDX17, DNAJA1, DNAJA2, DNAJB2, EPS15, EPS15L1, EWSR1, FUS, HSPA1B, HSPA2, HTT, MAGED1, MED15, MLF2, NCKIPSD, NFYA, NFYB, NFYC, NUMBL, PCBP1, PICALM, PSMD4, PTK2, RAD23B, RPS27A, SCYL2, SEC23A, STUB1, STX12, TAF15, TARDBP, TBP, TNRC6B, TOLLIP, TOM1, UBQLN2, YAP1

Column: 41467_2021_26684_MOESM4_ESM.xlsx-Known_HTT_interactors_HDinHD-HEK_cells_Httex1_72Q-GFP_vs_16Q
Caption: process (Fig. 3c) and the signaling pathways using the Ingenuity Pathway Analysis (Supplementary Fig. **1**)  Supplementary Data 1
Genes (21): AP1G1, ARFGAP1, BMP2K, DCTN3, DNAJA1, DNAJA2, FUS, GTF2F2, HSPA1B, MAGED1, MED15, MLF2, NFYC, PCBP1, PICALM, PSMD4, PTK2, PYGL, SCYL2, TNRC6B, UBQLN2
